Source: Rummagene, which extracts columns of genes from supplementary tables. Genes are given as human symbols even where the study used another organism, and not in the table's order.

Genes (28): AHNAK AHNAK2 BRCA1 COL12A1 COL22A1 COL6A3 DNAH11 DNAH5 ERBB2 FANCA HDAC9 KDM6A LAMA2 MAP3K13 NCOR2 NEK1 NOTCH1 NPNT ROS1 RYR2 SBNO1 SETD1A SYNE1 THADA THSD7A USH2A UTRN ZFP36L1
Column: 41698_2025_837_MOESM3_ESM.xlsx-BC1-Gene_refGene

Genes (15): AHNAK2 BRCA2 COL12A1 DNAH11 DNAH2 DNAH5 EGFR ERBB2 LAMA2 MAP3K13 MYO3A SHANK2 SYNE1 THADA THSD7A
Column: 41698_2025_837_MOESM3_ESM.xlsx-BC2_healthy-Gene_refGene

Genes (15): AHNAK2 BRCA2 CHD1 COL12A1 DNAH11 DNAH2 DNAH5 EGFR ERBB2 LAMA2 MYO3A SHANK2 SYNE1 THADA THSD7A
Column: 41698_2025_837_MOESM3_ESM.xlsx-BC2-Gene_refGene

Genes (24): AHNAK2 ASXL2 ATR BCAS3 BRCA1 BRCA2 COL12A1 CTNNA1 DNAH11 DNAH5 DTWD2 ERBB2 LAMA2 MYO1A NCOR2 NEK1 NPNT NR3C1 PRKG1 PRR16 ROS1 SBNO1 SGCD SYNE1
Column: 41698_2025_837_MOESM3_ESM.xlsx-BC3-Gene_refGene

Genes (21): AHNAK2 CLRN2 COL12A1 COL22A1 COL6A3 DNAH2 DNAH5 ERBB2 HDAC9 LAMB3 LIPI NEK1 NPNT PRR16 RPGR SBNO1 SYNE1 THADA THSD7A UBR5 UTRN
Column: 41698_2025_837_MOESM3_ESM.xlsx-BC4-Gene_refGene

Genes (18): AHNAK AHNAK2 BRCA1 COL12A1 COL6A3 DNAH11 DNAH5 ERBB2 LAMA2 MBL2 MYO3A NCOA3 PALLD SBNO1 STAB2 SYNE1 THSD7A USH2A
Column: 41698_2025_837_MOESM3_ESM.xlsx-BC5-Gene_refGene

Genes (20): AHNAK2 ATR BCAS3 BRCA1 BRCA2 COL12A1 DNAH11 DNAH5 DTWD2 ERBB2 LAMA2 MYO1A NEK1 NPNT PRKG1 PRR16 ROS1 SBNO1 SGCD SYNE1
Column: 41698_2025_837_MOESM3_ESM.xlsx-BC6_healthy-Gene_refGene

Genes (22): AHNAK2 ATR BCAS3 BRCA1 BRCA2 COL12A1 DNAH11 DNAH5 DTWD2 ERBB2 LAMA2 MAGEA8 MYO1A NCOR1 NEK1 NPNT PRKG1 PRR16 ROS1 SBNO1 SGCD SYNE1
Column: 41698_2025_837_MOESM3_ESM.xlsx-BC6-1-Gene_refGene

Genes (23): AHNAK2 ATR BCAS3 BRCA1 BRCA2 COL12A1 DNAH11 DNAH5 DTWD2 ERBB2 LAMA2 MAGEA8 MYO1A NCOR1 NEK1 NPNT PRKG1 PRR16 ROS1 SBNO1 SGCD SYNE1 TP53
Column: 41698_2025_837_MOESM3_ESM.xlsx-BC6-2-Gene_refGene

Genes (17): AHNAK2 AKAP9 BIRC6 BRCA1 CHD1 COL12A1 COL6A3 DNAH11 DNAH5 ERBB2 LAMA2 MYO3A NPNT ROS1 SYNE1 THADA THSD7A
Column: 41698_2025_837_MOESM3_ESM.xlsx-BC7_healthy-Gene_refGene; 41698_2025_837_MOESM3_ESM.xlsx-BC7-Gene_refGene

Genes (15): AFF2 AGMO AHNAK2 BRCA1 COL12A1 DNAH11 ERBB2 ERBB3 LAMA2 MBL2 OR6A2 ROS1 SYNE1 THADA THSD7A
Column: 41698_2025_837_MOESM3_ESM.xlsx-BC8_healthy-Gene_refGene; 41698_2025_837_MOESM3_ESM.xlsx-BC8-3-Gene_refGene

Genes (17): AFF2 AGMO AHNAK2 BRCA1 BRCA2 COL12A1 DNAH11 ERBB2 ERBB3 LAMA2 MBL2 OR6A2 ROS1 SYNE1 THADA THSD7A USH2A
Column: 41698_2025_837_MOESM3_ESM.xlsx-BC8-1-Gene_refGene

Genes (16): AFF2 AGMO AHNAK2 BRCA1 COL12A1 DNAH11 ERBB2 ERBB3 LAMA2 MBL2 OR6A2 ROS1 SHANK2 SYNE1 THADA THSD7A
Column: 41698_2025_837_MOESM3_ESM.xlsx-BC8-2-Gene_refGene

Genes (18): AHNAK2 ALK COL12A1 DNAH11 DNAH2 DNAH5 FANCD2 HDAC9 LAMA2 MBL2 NEK1 NOTCH1 NPNT PTPRM SBNO1 SMARCC2 SYNE1 THSD7A
Column: 41698_2025_837_MOESM3_ESM.xlsx-BC9_healthy-Gene_refGene; 41698_2025_837_MOESM3_ESM.xlsx-BC9a-Gene_refGene; 41698_2025_837_MOESM3_ESM.xlsx-BC9b-Gene_refGene

Genes (11): BRCA1 EPCAM GAPDH KRT14 KRT18 KRT5 KRT8 MUC1 NANOG TFAP2C TP63
Column: 41698_2025_837_MOESM4_ESM.xlsx-TaqMan_probes-Gene_Expression_Assay

Genes (209): ABRAXAS1 ADGRA2 AFDN AFF2 AGMO AGTR2 AHNAK AHNAK2 AKAP9 AKT1 AKT2 ALK APC ARID1A ARID1B ARID2 ARID5B ASXL1 ASXL2 ATM ATR AXIN1 AXIN2 BAP1 BARD1 BCAS3 BIRC6 BLM BMPR1A BRAF BRCA1 BRCA2 BRIP1 CACNA2D3 CASP8 CBFB CCND3 CDH1 CDK4 CDKN1B CDKN2A CHD1 CHEK2 CLK3 CLRN2 COL12A1 COL22A1 COL6A3 CTCF CTNNA1 CTNNA3 CTNNB1 DCAF4L2 DNAH11 DNAH2 DNAH5 DTWD2 EGFR EP300 EPCAM ERBB2 ERBB3 ERBB4 ERCC4 FAM20C FANCA FANCC FANCD2 FANCM FBXW7 FLT3 FOXO1 FOXO3 FOXP1 FRMD3 GATA3 GEN1 GH1 GLDC GPR32 GPS2 HDAC9 HERC2 HOXB13 HRAS JAK1 KDM3A KDM6A KLRG1 KMT2C KRAS L1CAM LAMA2 LAMB3 LARGE1 LDLRAP1 LIFR LIPI MAGEA8 MAP2K4 MAP3K1 MAP3K10 MAP3K13 MBL2 MEN1 MET MLH1 MRE11 MSH2 MSH6 MTAP MUC16 MUTYH MYH9 MYO1A MYO3A NBN NCOA3 NCOR1 NCOR2 NDFIP1 NEK1 NF1 NF2 NOTCH1 NPNT NR2F1 NR3C1 NRAS NRG3 NT5E OR6A2 PALB2 PALLD PBRM1 PDE4DIP PIK3CA PIK3R1 PMS1 PMS2 PPM1D PPP2CB PPP2R2A PRKACG PRKCE PRKCQ PRKCZ PRKG1 PRPS2 PRR16 PTCH1 PTEN PTPN22 PTPRD PTPRM RAD50 RAD51 RAD51B RAD51C RAD51D RASGEF1B RB1 RECQL RET ROS1 RPGR RUNX1 RYR2 SBNO1 SETBP1 SETD1A SETD2 SETDB1 SF3B1 SGCD SHANK2 SIAH1 SIK1 SIK2 SLX4 SMAD2 SMAD4 SMARCB1 SMARCC1 SMARCC2 SMARCD1 SPACA1 STAB2 STK11 STMN2 SYNE1 TAF1 TAF4B TBL1XR1 TBX3 TG THADA THSD7A TP53 TTYH1 UBR5 USH2A USP28 USP9X UTRN WT1 XRCC2 XRCC3 ZFP36L1
Column: 41698_2025_837_MOESM5_ESM.xlsx-Gene_list-ACVRL1

Paper: PMC11862011
